Paper: PMC11331809 (part 2 of 4)
Gene lists read by software from the paper's tables and supplementary files (Rummagene). Names were converted to human gene symbols, whatever the organism studied; row order is not kept.

Column: 13046_2024_3111_MOESM23_ESM.xlsx-CRC_GSE132465_diffgene-Gene
Genes (1266): AAMP, ABCE1, ABCF2, ABHD12, ABHD14B, ABHD17A, ABI3, ACAA2, ACADVL, ACAT2, ACOT13, ACOT7, ACP1, ACP5, ACSL1, ACSL5, ACTB, ACTG1, ACTL6A, ADAMDEC1, ADAP2, ADGRG1, ADH5, ADI1, ADISSP, ADPGK, ADSL, AGMAT, AGO2, AGTRAP, AHCY, AHI1, AHNAK, AHSA1, AIFM1, AIMP2, AK2, AKAP1, AKAP9, AKR1A1, AKR1B1, AKR7A2, ALDOA, ALG3, ALG5, ALKBH2, ALKBH3, ALYREF, AMN, ANAPC15, ANO9, ANP32B, ANTKMT, ANXA1, ANXA11, ANXA5, AP1G2, AP1M2, AP1S1, AP2M1, APEH, APEX1, APH1A, APMAP, APOBEC3A, APOC1, APOE, APPL1, APRT, AQP5, AQP9, ARGLU1, ARL2, ARL4C, ARL5A, ARLN, ARMC10, ARPC5L, ASNSD1, ATAD3A, ATG3, ATIC, ATP10B, ATP13A3, ATP1B3, ATP2B1, ATP5F1A, ATP5F1C, ATP5F1E, ATP5MC1, ATP5MC3, ATP5ME, ATP5MF, ATP5PB, ATRAID, ATXN10, AUP1, AVEN, AXL, B2M, B3GAT3, B4GALT5, BABAM1, BANF1, BASP1, BCAT1, BCCIP, BCL2A1, BCL7C, BICDL2, BID, BIRC5, BLOC1S1, BLVRB, BOD1, BOLA3, BOP1, BRD9, BRI3, BRI3BP, BRIX1, BSPRY, BTG1, BUD23, BZW2, C19orf33, C1QA, C1QB, C1QBP, C1QC, C1orf122, C1orf54, C9orf78, CACYBP, CAMK1, CARD8, CBR1, CBX3, CCDC12, CCDC167, CCDC85B, CCDC86, CCL20, CCL3, CCL3L3, CCL4, CCL4L2, CCND1, CCNQ, CCR7, CCT2, CCT3, CCT4, CCT5, CCT6A, CCT7, CD24, CD300A, CD300E, CD320, CD33, CD44, CD84, CDC123, CDC42EP3, CDK11A, CDK4, CDKN3, CDX1, CEACAM1, CEBPB, CEBPD, CENPV, CERS6, CFAP20, CFAP298, CFDP1, CFLAR, CFTR, CHCHD10, CHCHD3, CHD6, CHD9, CHID1, CHLSN, CHPT1, CIAO2A, CKAP4, CKB, CKS1B, CLDN3, CLEC10A, CLN6, CLNS1A, CLPP, CLPTM1, CLPTM1L, CLTB, CMTM3, CMTM8, CNBP, CNPY3, COA1, COA3, COA4, COA6, COA8, COMMD7, COMMD8, COMMD9, COMT, COPRS, COPS3, COPS5, COQ2, COQ8A, CORO1A, CORO1B, COX11, COX14, COX5A, COX5B, COX6B1, COX7B, COX7C, COXFA4L3, CPNE1, CRELD2, CRLS1, CS, CSE1L, CSF1R, CSKMT, CST7, CSTB, CTDNEP1, CTNNAL1, CTSH, CTSL, CUL4A, CXCL2, CXCL3, CXCL8, CYB5R3, CYC1, CYP2W1, CYP3A5, CYTL1, DAP3, DAZAP1, DBNL, DCAF13, DCTN2, DCTPP1, DCUN1D5, DDIT3, DDOST, DDRGK1, DDX24, DDX54, DEGS2, DERL1, DFFA, DHFR, DHRS4, DKC1, DLD, DMAC1, DNAJC10, DNAJC9, DNASE2, DNMT1, DNPEP, DNPH1, DPM1, DRG1, DST, DTD1, DTYMK, DUOX2, DUOXA2, DUS1L, DUT, DYNC2I1, DYSF, EBNA1BP2, EBPL, ECE2, ECH1, ECHDC1, ECHS1, EDF1, EEF1A1, EEF1D, EEF1E1, EHD1, EI24, EIF1, EIF2S1, EIF3A, EIF3B, EIF3D, EIF3I, EIF3L, EIF4A3, EIF4B, EIF4H, EIF5B, ELF3, ELOB, EMC4, EMC6, EMC8, EMG1, EMP2, ENG, EPHB2, EPRS1, EPS8L1, EPS8L2, EREG, ERGIC1, ERH, ERI3, ERN2, ERO1A, ERP29, ESD, ETS2, EVL, EXOSC5, EXOSC8, FABP1, FAM120A, FAM174C, FARSA, FAU, FBP1, FBXO6, FCAR, FCER1G, FCGR1A, FCGR2A, FCN1, FERMT1, FGGY, FH, FIBP, FKBP1A, FKBP3, FLT4, FOSB, FTH1, FTL, FUNDC2, FUOM, FUT2, FUT6, FXN, FXYD3, G0S2, G3BP1, G6PC3, GADD45A, GADD45B, GADD45G, GAL, GALK1, GALM, GANAB, GAPDH, GAR1, GAS6, GCSH, GDE1, GET3, GGCT, GINS2, GJB1, GK, GLRX3, GLRX5, GMCL1, GMNN, GMPS, GNL3, GOT2, GPATCH4, GPX4, GRPEL1, GRSF1, GSN, GSPT1, GSS, GSTO1, GTF2F2, GTF3A, GTPBP4, GTPBP6, GUSB, GZMB, GZMK, H1-2, H2AZ2, H3-3A, H3-3B, H4C3, HACD3, HADH, HCST, HDAC2, HDDC2, HDGF, HDHD5, HES1, HES6, HEXA, HEXIM1, HIC1, HIF1A, HIKESHI, HINT2, HLA-B, HLA-C, HLA-DMA, HLA-DMB, HLA-F, HM13, HMBS, HMGB3, HMGN3, HMOX2, HNRNPA1L2, HNRNPAB, HNRNPD, HNRNPR, HOOK2, HOXB6, HSD17B10, HSF1, HSP90AA1, HSPA1A, HSPA1B, HSPB1, HTATSF1, HVCN1, IARS2, ICAM1, ID2, IDH2, IDH3B, IER3, IER5L, IFI27, IFI6, IFITM3, IFRD2, IFT57, IL18, IL1A, IL1B, IL1RN, IL32, ILF2, IMMT, IMP3, IMP4, IMPA2, IMPDH1, IMPDH2, INHBA, INTS14, IPO5, IPO7, IRAK1, IRF7, ISG15, ISOC2, ITGAE, ITGB1BP1, ITGB7, ITM2C, ITPA, JAGN1, JAML, JCHAIN, JUN, KARS1, KHDRBS1, KHSRP, KIF9, KIFC2, KLHDC3, KNOP1, KPNA3, KPNB1, KRT18, KRT19, KRT23, KRT8, KRTCAP3, LAGE3, LAMB3, LAMC2, LAMTOR1, LAP3, LAPTM4B, LARP1, LBR, LDHB, LGALS1, LGALS3BP, LGALS4, LGALS9, LILRB4, LIPA, LITAF, LMAN2, LMNB2, LRPAP1, LRPPRC, LRRC47, LRRC59, LSM1, LSM10, LSM2, LSM4, LSM6, LSM7, LTAP1, LTB, LTBP4, LTV1, LY6E, LYAR, LYL1, LYPLA1, LYRM4, LYZ, M6PR, MAF1, MAGOH, MALSU1, MANBAL, MAP3K3, MAP7D1, MAPK13, MAPK8IP3, MAPKAPK3, MARCKS, MAZ, MCEMP1, MCM3, MCM4, MCRIP2, MCUR1, MDH1, MDH2, MED29, MESD, MEST, METTL1, METTL5, MFSD12, MGST1, MGST2, MICOS13, MIF, MIF4GD, MIMS2, MLEC, MLF2, MMAB, MPDU1, MPHOSPH8, MRFAP1, MRPL11, MRPL12, MRPL13, MRPL15, MRPL16, MRPL19, MRPL20, MRPL21, MRPL24, MRPL3, MRPL32, MRPL34, MRPL36, MRPL37, MRPL4, MRPL40, MRPL42, MRPL43, MRPL45, MRPL47, MRPL57, MRPL58, MRPL9, MRPS12, MRPS15, MRPS16, MRPS18B, MRPS2, MRPS23, MRPS25, MRPS26, MRPS34, MRPS35, MRPS7, MRPS9, MRS2, MS4A4A, MSRB3, MT-ATP6, MT-ATP8, MT-CO1, MT-CO2, MT-CO3, MT-CYB, MT-ND1, MT-ND2, MT-ND3, MT-ND4, MT-ND5, MT2A, MTCH1, MTCH2, MTDH, MTHFD1L, MTLN, MTMR11, MTRF1L, MTX1, MUC1, MXD1, MXD4, MYB, MYBL2, MYC, MYDGF, MYL6, MYO6, MYO7B, MZT1, MZT2B, N4BP2L1, N4BP2L2, NAA20, NABP2, NAGK, NAMPT, NARS1, NAXE, NCBP2, NCOA7, NDUFA1, NDUFA12, NDUFA13, NDUFA3, NDUFA5, NDUFA8, NDUFA9, NDUFAB1, NDUFAF3, NDUFAF4, NDUFAF6, NDUFAF8, NDUFB10, NDUFB5, NDUFC2, NDUFS3, NDUFS7, NDUFS8, NDUFV1, NDUFV2, NELFCD, NFE2L3, NFKB1, NFKBIA, NFKBIE, NFKBIZ, NHP2, NID1, NIFK, NINJ1, NIPA2, NIT2, NLRC5, NME1, NME4, NOA1, NOB1, NOC2L, NOLC1, NOP16, NOP2, NOP58, NOPCHAP1, NOX1, NPM3, NR1H3, NR2F6, NRP2, NSA2, NSMCE1, NSUN5, NT5E, NUB1, NUCKS1, NUCLEOLIN, NUDC, NUDCD2, NUDT1, NUDT15, NUDT21, NUDT3, NUDT5, NUP37, NUTF2, NXT1, OAF, OAS1, OAZ1, ODC1, OFD1, OLA1, OPTN, P2RY6, PA2G4, PAFAH1B3, PAICS, PAK1IP1, PARK7, PARP1, PAWR, PAXBP1, PAXX, PCBD1, PCLAF, PCMT1, PCNA, PDAP1, PDCD2, PDCD2L, PDCD5, PDCD6, PDCD7, PDHA1, PDIA4, PEBP1, PEPD, PES1, PET100, PFDN5, PFDN6, PGD, PHB1, PHB2, PHF5A, PHGR1, PHPT1, PI3, PIGR, PIGT, PIK3R3, PITHD1, PKIB, PLA2G2A, PLAAT4, PLAUR, PLBD1, PLCG2, PLD3, PLD4, PLEC, PLEK, PLIN2, PLP2, PLPP2, PLTP, PMVK, PNISR, PNO1, PNRC1, POLD2, POLDIP2, POLR1F, POLR2C, POLR2E, POLR2F, POLR2G, POLR2I, POLR3K, POP7, PPA1, PPA2, PPCS, PPDPF, PPIF, PPIH, PPIL1, PPM1G, PPP1CA, PPP1CC, PPP1R10, PPP1R14B, PPP1R15A, PPP1R7, PPT1, PRDX4, PRKAR2A, PRKDC, PRMT1, PRP4K, PRPF19, PSENEN, PSMA5, PSMB10, PSMB2, PSMB5, PSMB6, PSMB7, PSMB8, PSMC2, PSMC4, PSMC5, PSMD11, PSMD14, PSMD2, PSMD3, PSMD6, PSMD7, PSMF1, PSMG1, PSMG2, PSMG3, PSPC1, PTDSS1, PTGES2, PTGS2, PTMA, PTMS, PTP4A2, PTTG1, PXMP2, PYCR1, QDPR, RAB4A, RAB5IF, RABEPK, RAC2, RACK1, RAD21, RAD23A, RAE1, RAI14, RALA, RANBP1, RASD1, RASSF4, RASSF7, RBM6, RBMX, RBMX2, RCC2, RCN2, REEP3, REPIN1, RER1, REX1BD, REXO2, RGS1, RGS19, RGS2, RHOBTB3, RHOT2, RIDA, RIOK1, RNASEH2A, RNASEH2B, RND3, RNF126, RNF187, RNF213, RNF43, RNH1, RNMT, RNPEP, RNPS1, RPA3, RPIA, RPL10, RPL10A, RPL11, RPL12, RPL13, RPL13A, RPL14, RPL15, RPL18, RPL18A, RPL19, RPL21, RPL22, RPL23A, RPL24, RPL26, RPL26L1, RPL27, RPL27A, RPL28, RPL29, RPL3, RPL30, RPL31, RPL32, RPL34, RPL35, RPL35A, RPL36, RPL36A, RPL36AL, RPL37, RPL37A, RPL38, RPL39, RPL41, RPL7A, RPL7L1, RPL8, RPL9, RPLP0, RPLP1, RPLP2, RPN2, RPP25, RPS10, RPS11, RPS12, RPS13, RPS14, RPS15, RPS15A, RPS16, RPS17, RPS18, RPS19, RPS19BP1, RPS2, RPS20, RPS21, RPS23, RPS24, RPS25, RPS26, RPS27, RPS27A, RPS28, RPS29, RPS3, RPS3A, RPS4X, RPS5, RPS6, RPS8, RPS9, RRP36, RRP7A, RRP9, RRS1, RSBN1L, RSL1D1, RSRP1, RUNX3, RUSC1, RUVBL1, RUVBL2, S100A10, S100A11, S100A12, S100A13, S100A4, S100A6, S100A8, S100A9, S100B, S100P, SAC3D1, SAPCD2, SAT1, SCAMP2, SCCPDH, SCIMP, SCNM1, SCNN1A, SCO2, SDCBP, SDF4, SDHAF3, SDHB, SDHD, SDS, SEC11A, SEC11C, SEC13, SEC24D, SEC61G, SELENBP1, SELENOP, SERBP1, SERF2, SERINC3, SERPINA1, SERPINB2, SERPINF1, SET, SF3A3, SFXN4, SH3BGRL3, SHMT2, SHROOM1, SIGMAR1, SIL1, SINHCAF, SKIC8, SLAMF8, SLC12A2, SLC25A19, SLC25A33, SLC25A37, SLC25A39, SLC2A3, SLC35B1, SLC35B2, SLC38A1, SLC38A10, SLC38A2, SLC38A5, SLC39A1, SLC39A3, SLC39A8, SLC52A2, SLC5A6, SLC6A8, SLC7A1, SLCO2B1, SMAGP, SMAP1, SMARCB1, SMARCC1, SMARCD2, SMC3, SMIM10L1, SMIM22, SMNDC1, SNAP29, SNRNP25, SNRNP40, SNRNP70, SNRPA1, SNRPC, SNRPD1, SNRPD2, SNRPF, SNRPN, SNU13, SNX17, SNX5, SNX7, SOD2, SON, SPG21, SPINK1, SPPL2B, SPR, SQSTM1, SRGN, SRM, SRP72, SRP9, SRPK1, SRPRB, SRSF7, SRSF9, SS18L2, SSB, SSBP4, SSNA1, SSRP1, STAC3, STARD7, STMN1, STOML2, STRAP, STT3B, SUCLG1, SUMO3, SYNCRIP, SYNGR2, SYPL1, TAF6, TAF7, TALDO1, TATDN1, TBCB, TCEAL4, TCEAL9, TCF25, TCP1, TECR, TESC, TEX264, TFAM, TFB2M, TFDP1, TFF1, TFF3, THEM6, THEMIS2, THYN1, TIAL1, TIMCC, TIMM17A, TIMM50, TIMP1, TK1, TLE4, TM7SF3, TM9SF2, TM9SF3, TMA7, TMC5, TMED3, TMED9, TMEM109, TMEM126A, TMEM141, TMEM147, TMEM14B, TMEM14C, TMEM160, TMEM176B, TMEM179B, TMEM230, TMEM243, TMEM33, TMEM70, TMEM9, TMEM97, TMEM98, TMEM9B, TMSB10, TMSB4X, TMX2, TNFAIP3, TNFAIP6, TNFSF12, TNIP3, TOMM22, TOMM34, TOMM40, TOP1MT, TOR3A, TP53I13, TPGS2, TPT1, TRABD2A, TRAP1, TRAPPC2L, TRAPPC3, TREM1, TREM2, TRIAP1, TRIM31, TRMT6, TRMT61A, TRPM4, TRUB2, TSFM, TSLIG1, TSPAN4, TSPAN6, TSPYL2, TSR3, TTLL12, TUBA1A, TUBA1B, TUBB6, TUFM, TUSC2, TWF2, TXLNA, TXNDC12, TXNDC17, TXNL1, TXNL4A, TYMP, TYROBP, UBA2, UBA52, UBAC2, UBALD2, UBB, UBC, UBE2E1, UBE2I, UBE2J2, UBE2K, UBE2L6, UBE2M, UBE2R2, UBE2S, UBE2T, UBL5, UCHL3, UCP2, UFC1, UNC93B1, UPF2, UPP1, UQCC2, UQCC5, UQCR11, UQCRC1, UQCRC2, UQCRFS1, UROS, USP1, USP53, UTP18, UTP4, VAMP8, VCAN, VDAC3, VEGFA, VIM, VSIG4, WDR18, WDR4, WDR46, WDR5, WDR77, WTAP, XRCC5, XRCC6, XRN2, YARS1, YBX1, YBX3, YIF1A, YIF1B, YME1L1, YRDC, YWHAH, ZBTB1, ZC3H15, ZDHHC12, ZDHHC24, ZDHHC4, ZNF331, ZNF511, ZNF703, ZNF821, ZNF830, ZPR1

Column: 13046_2024_3111_MOESM23_ESM.xlsx-PAAD_GSE205013_diffgene-Gene
Genes (1188): A2M, ABHD17A, ABHD5, ABRACL, ACKR1, ACP5, ACSL1, ACTA2, ACTB, ACTG1, ACTG2, ACTR2, ACTR3, ADIRF, AGR2, AHNAK, AIF1, AKAP12, AKAP13, AKR1A1, ALOX5AP, ALYREF, ANAPC11, ANAPC16, ANGPTL4, ANKRD12, ANKRD28, ANKRD36C, ANP32A, ANP32B, ANXA1, ANXA11, ANXA2, ANXA5, ANXA6, AP2S1, APBB1IP, APOA1, APOA4, APOC1, APOC2, APOE, APPL1, APRT, AQP5, AREG, ARF5, ARGLU1, ARHGAP18, ARHGAP26, ARHGDIA, ARHGDIB, ARL2, ARL4A, ARL4C, ARL5B, ARL6IP4, ARL6IP5, ARLN, ARPC1A, ARPC1B, ARPC2, ARPC3, ARPC5, ATP2B1, ATP5F1A, ATP5F1B, ATP5F1C, ATP5F1D, ATP5F1E, ATP5MC1, ATP5MC2, ATP5MC3, ATP5MF, ATP5MG, ATP5MJ, ATP5MK, ATP5PB, ATP5PF, ATP5PO, ATP6V0C, ATP6V0E1, ATP6V1F, ATP6V1G1, AURKAIP1, B2M, B4GALT1, BACC1, BANF1, BANK1, BASP1, BAZ1A, BBLN, BCAS1, BCL11A, BCL2A1, BCL6, BCLAF1, BIRC3, BLOC1S1, BLVRB, BOD1L1, BPTF, BRI3, BRK1, BSG, BTF3, BTG1, BTK, BUD23, BZW1, C11orf96, C12orf57, C12orf75, C19orf53, C1QA, C1QB, C1QBP, C1QC, C1orf162, C9orf72, C9orf78, CALM1, CALM2, CALM3, CALR, CAP1, CAPG, CAPN8, CAPZB, CAST, CAV1, CAV2, CAVIN1, CAVIN2, CAVIN3, CBX3, CCDC50, CCL14, CCL18, CCL2, CCL3, CCL3L1, CCL4, CCL4L2, CCL5, CCN2, CCND1, CCND3, CCNI, CCNL2, CCR7, CCT2, CCT3, CCT4, CCT5, CCT6A, CCT7, CD151, CD24, CD247, CD37, CD3D, CD3E, CD3G, CD48, CD52, CD53, CD55, CD59, CD63, CD68, CD69, CD7, CD72, CD74, CD79A, CD79B, CD81, CD83, CD9, CD93, CD99, CDC42, CDHR2, CDHR5, CDV3, CEACAM5, CEBPD, CENPF, CES2, CFD, CFL1, CFLAR, CHCHD10, CHCHD2, CHD1, CHD4, CHIT1, CIAO2B, CIRBP, CKS1B, CKS2, CLEC10A, CLIC1, CLTA, CLU, CMTM6, CNBP, CNN1, CNN2, CNN3, COL1A1, COMMD6, COPE, COPS9, CORO1A, COTL1, COX4I1, COX5A, COX5B, COX6A1, COX6B1, COX6C, COX7A2, COX7A2L, COX7B, COX7C, COX8A, COXFA4, COXFA4L3, CPD, CPE, CPNE3, CREB5, CREBRF, CREG1, CREM, CRIP1, CRIP2, CSDE1, CSF3R, CSK, CSRNP1, CSRP1, CST3, CST7, CSTB, CTSB, CTSC, CTSD, CTSH, CTSL, CTSW, CTSZ, CUL3, CUTA, CXCL2, CXCL5, CXCL8, CXCR4, CYB561A3, CYBA, CYBB, CYCS, CYP1B1, CYP27A1, CYP3A5, CYRIB, CYSTM1, CYTIP, DAB2, DAD1, DAZAP2, DBI, DCBLD2, DDIT4, DDX17, DDX21, DDX5, DEK, DENND3, DERL3, DNAJB1, DNPH1, DPT, DRAP1, DST, DSTN, DUOX2, DUSP2, DUT, DYNLL1, DYNLT1, EBNA1BP2, ECHS1, ECSCR, EDF1, EDN1, EEF1A1, EEF1B2, EEF1D, EEF1G, EEF2, EFEMP1, EFHD2, EHD1, EID1, EIF1, EIF1AX, EIF2S2, EIF3A, EIF3D, EIF3E, EIF3F, EIF3G, EIF3H, EIF3I, EIF3K, EIF3L, EIF3M, EIF4A1, EIF4B, EIF4EBP1, EIF4G2, EIF5A, ELF3, ELOB, ELOC, EMB, EMP1, EMP3, ENO1, ENSA, EPC1, EPRS1, EPS8L1, ERH, ERP29, ETS1, EVA1C, EVL, EZR, FABP4, FABP5, FAM107A, FAM107B, FAM133B, FAU, FBL, FBLN2, FBP1, FCER1G, FCER2, FCMR, FDX1, FHL1, FILIP1L, FIS1, FKBP11, FKBP1A, FLNA, FN1, FNBP1, FNIP1, FOS, FOSL2, FOXP1, FTH1, FTL, FUCA1, FUOM, FXYD1, FXYD5, FYB1, FYTTD1, G0S2, G3BP2, GABARAP, GABARAPL2, GADD45A, GADD45B, GAPDH, GCA, GCHFR, GDF15, GDI2, GFUS, GGNBP2, GIMAP7, GLIPR1, GM2A, GMFG, GNAI2, GNAS, GNB1, GNG5, GNLY, GPCPD1, GPNMB, GPR183, GPSM3, GPX2, GPX4, GRB2, GRN, GSN, GSTK1, GSTM3, GSTO1, GSTP1, GTF3A, GTF3C6, GUK1, GZMA, GZMB, GZMM, H1-10, H1-4, H2AZ1, H2AZ2, H3-3A, H3-3B, H4C3, HADHA, HBA1, HBA2, HBB, HCLS1, HCST, HDAC1, HIGD2A, HILPDA, HINT1, HLA-A, HLA-B, HLA-C, HLA-DMA, HLA-DMB, HLA-DPA1, HLA-DPB1, HLA-DQA1, HLA-DQB1, HLA-DRA, HLA-DRB1, HLA-DRB5, HLA-E, HMGA1, HMGB1, HMGB2, HMGN1, HMGN2, HMGN3, HMOX1, HNRNPA0, HNRNPA1, HNRNPA3, HNRNPAB, HNRNPC, HNRNPD, HNRNPDL, HNRNPF, HNRNPH1, HNRNPK, HNRNPL, HNRNPM, HNRNPR, HOPX, HSBP1, HSP90AB1, HSP90B1, HSPA1A, HSPA1B, HSPA5, HSPA6, HSPA8, HSPB1, HSPD1, HSPE1, HVCN1, HYAL2, ICAM1, ICAM3, ID1, ID3, IDI1, IER2, IFI27, IFI30, IFI6, IFIT2, IFITM1, IFITM2, IFITM3, IFRD1, IGF1, IGFBP2, IGFBP6, IGFBP7, IKZF3, IL1RN, IL2RG, IL32, IL33, ILF2, IQGAP1, IRAK3, IRF1, IRF2BP2, IRF4, IRF8, IRS2, ISG15, ISG20, ITGB2, ITM2B, ITSN2, JAK1, JCHAIN, JMJD1C, JPT1, JSRP1, JTB, JUNB, JUND, KATNBL1, KCTD12, KDELR1, KDM6B, KHDRBS1, KLF2, KLF4, KLRB1, KRT10, KRT18, KRT19, KRT23, KRT7, KRT8, KRTCAP2, LAMTOR1, LAMTOR2, LAMTOR4, LAMTOR5, LAP3, LAPTM5, LCK, LCN6, LCP1, LCP2, LDHA, LDHB, LDLRAD4, LEPROTL1, LGALS1, LGALS3, LGALS4, LGALS9, LGMN, LILRB4, LIMD2, LIME1, LIPA, LITAF, LMNA, LNPEP, LPCAT1, LPL, LRRFIP1, LSM14A, LSM4, LSM5, LSM7, LSP1, LTB, LY6E, LYN, LYST, LYVE1, LYZ, M6PR, MACROH2A1, MALL, MANF, MAP4K4, MARCKSL1, MARCO, MBNL1, MBOAT7, MBP, MDH2, MED13L, MEDAG, MEGF9, MGP, MGST3, MICALL2, MICOS10, MIF, MKI67, MLEC, MMP1, MMP12, MMP7, MMP9, MMRN1, MNDA, MOB1A, MORF4L1, MPC2, MRC1, MRPL14, MRPL20, MRPL51, MRPS12, MRPS15, MRPS21, MRPS24, MS4A1, MS4A4A, MSN, MT-ATP6, MT-ATP8, MT-CO1, MT-CO2, MT-CO3, MT-CYB, MT-ND1, MT-ND2, MT-ND3, MT-ND4, MT-ND4L, MT-ND5, MT-ND6, MT1A, MT1E, MT1M, MT1X, MT2A, MTDH, MTPN, MUC17, MUC6, MX1, MX2, MXD1, MYCBP2, MYDGF, MYH11, MYH9, MYL12A, MYL12B, MYL6, MYL9, MYO15B, MYO1F, MZB1, MZT2B, N4BP2L2, NABP1, NACA, NAMPT, NAP1L1, NCF1, NCOR2, NDUFA11, NDUFA12, NDUFA13, NDUFAB1, NDUFB10, NDUFB11, NDUFB2, NDUFB8, NDUFB9, NDUFC2, NDUFS5, NDUFS6, NDUFV2, NEDD8, NENF, NFKB1, NFKBIA, NGLY1, NHERF2, NHP2, NKG7, NME1, NME2, NNMT, NOP2, NOP53, NPC2, NPM1, NR2F2, NR3C1, NR4A1, NR4A2, NR4A3, NRN1, NSA2, NSMAF, NSUN5, NUCKS1, NUCLEOLIN, NUDC, NUPR1, NUSAP1, OAZ1, OCIAD2, OGA, OGN, OLFM1, OLFM4, OSBPL8, OST4, OSTC, PA2G4, PABPC1, PAK2, PARK7, PARP1, PAX5, PCBD1, PCBP1, PCLAF, PDCD4, PDCD5, PDIA3, PDIA6, PDK4, PDLIM1, PDLIM3, PDLIM4, PEBP1, PFDN2, PFDN5, PFN1, PGC, PGK1, PGLS, PHACTR1, PHB1, PHB2, PHF20L1, PHGR1, PHLDA2, PIGR, PIK3AP1, PKM, PLA2G2A, PLA2G7, PLAAT3, PLAAT4, PLAC8, PLAC9, PLAU, PLCG2, PLD3, PLEK, PLEKHO1, PLK3, PLP2, PMAIP1, PMEPA1, PMP22, PNRC1, POLR2L, POMP, PPA1, PPDPF, PPIA, PPIB, PPIF, PPM1G, PPP1CA, PPP1R14A, PPP1R14B, PPP1R15A, PRDX1, PRDX2, PRDX4, PRDX6, PRELID1, PRF1, PRKDC, PRPF8, PRR13, PRRC2C, PRSS2, PSAP, PSMA2, PSMA3, PSMA4, PSMA5, PSMA6, PSMA7, PSMB1, PSMB2, PSMB3, PSMB4, PSMB5, PSMB6, PSMB7, PSMB8, PSMB9, PSMC4, PSMD2, PSMD7, PSMD8, PSME1, PSME2, PTGDS, PTGES3, PTK2B, PTMA, PTMS, PTPRC, PTPRE, PTTG1, R3HDM4, RAB11FIP1, RAB13, RAB5C, RAB5IF, RAC1, RAC2, RACK1, RAD21, RAD23A, RALGDS, RAMP2, RAN, RANBP1, RAP1B, RBBP6, RBM3, RBM38, RBM5, RBM8A, RBX1, RCSD1, REL, RERE, RESF1, RGCC, RGS10, RGS2, RGS5, RHEB, RHOA, RHOC, RHOH, RICTOR, RIPOR2, RNASE1, RNASEK, RNASET2, RNF125, RNH1, RPL10, RPL10A, RPL11, RPL12, RPL13, RPL13A, RPL14, RPL15, RPL17, RPL18, RPL18A, RPL19, RPL21, RPL22, RPL22L1, RPL23, RPL23A, RPL24, RPL26, RPL27, RPL27A, RPL28, RPL29, RPL3, RPL30, RPL31, RPL32, RPL34, RPL35, RPL35A, RPL36, RPL36A, RPL36AL, RPL37, RPL37A, RPL38, RPL39, RPL4, RPL41, RPL5, RPL6, RPL7, RPL7A, RPL8, RPL9, RPLP0, RPLP1, RPLP2, RPS10, RPS11, RPS12, RPS13, RPS14, RPS15, RPS15A, RPS16, RPS17, RPS18, RPS19, RPS19BP1, RPS2, RPS20, RPS21, RPS23, RPS24, RPS25, RPS26, RPS27, RPS27A, RPS28, RPS29, RPS3, RPS3A, RPS4X, RPS4Y1, RPS5, RPS6, RPS7, RPS8, RPS9, RPSA, RSL1D1, RSL24D1, RTRAF, RUNX3, S100A10, S100A11, S100A12, S100A13, S100A16, S100A4, S100A6, S100A8, S100A9, S100B, SAMHD1, SAMSN1, SAP18, SARAF, SBDS, SCAF11, SDC2, SDCBP, SDF2L1, SEC14L1, SEC61B, SEC61G, SELE, SELENOH, SELENOK, SELENOP, SELENOW, SELL, SEM1, SEPTIN7, SEPTIN9, SERBP1, SERF2, SERP1, SERPINA1, SERPINB1, SERPINE1, SERPINE2, SERTAD1, SET, SF3B2, SF3B5, SFPQ, SFRP1, SH3BGRL, SH3BGRL3, SH3BP5, SH3KBP1, SIVA1, SKIL, SKP1, SLC25A3, SLC25A37, SLC25A5, SLC25A6, SLC38A1, SLC40A1, SLC4A4, SLC4A7, SLC5A1, SLIRP, SMARCC1, SMARCE1, SMG1, SMIM14, SMIM24, SNCG, SNRPB, SNRPD1, SNRPD2, SNRPE, SNRPF, SNRPG, SNU13, SNX2, SNX3, SOCS1, SOCS3, SOD1, SOD2, SON, SOX4, SP110, SPAG9, SPCS1, SPCS2, SPIB, SPOCK2, SPP1, SQSTM1, SRGN, SRI, SRM, SRP14, SRRM1, SRSF3, SRSF5, SRSF7, SRSF9, SSB, SSBP1, SSR2, SSR4, ST13, STK17A, STK17B, STMN1, STOML2, STUB1, SUB1, SULT1C2, SUMO1, SUMO2, SUPT16H, SWAP70, SYNGR2, TACC1, TAGAP, TAGLN, TAGLN2, TALDO1, TAMALIN, TANK, TCEA1, TCF4, TCL1A, TFF1, TFF2, TFF3, TGFB1, TGM2, THBD, THY1, TIMM13, TIMM17B, TIMP1, TKT, TLE4, TLE5, TLN1, TLR2, TM4SF1, TMA7, TMEM123, TMEM147, TMEM258, TMSB10, TMSB4X, TNFAIP2, TNFAIP3, TNFRSF12A, TOMM20, TOMM22, TOMM5, TOMM6, TOMM7, TOP2A, TP53INP1, TPI1, TPM2, TPM3, TPM4, TPR, TPT1, TPX2, TRAPPC1, TRAPPC5, TREM1, TREM2, TRIB1, TRIM22, TRIR, TRMT112, TSPAN8, TSPO, TSPYL1, TSTD1, TTC14, TUBA1B, TUBA1C, TUBB, TUBB4B, TUBB6, TUFM, TXN, TXNDC5, TXNL4A, TYMP, TYROBP, UBA52, UBB, UBC, UBE2B, UBE2C, UBE2D3, UBE2I, UBE2L3, UBE2S, UBE2V1, UBL5, UBXN1, UCP2, UFC1, UGCG, UQCR10, UQCR11, UQCRB, UQCRFS1, UQCRH, USP15, UXT, VAMP5, VAMP8, VCP, VDAC1, VDAC2, VEGFB, VIM, VMP1, VPREB3, VSIG4, WARS1, WASF2, WDR83OS, WFDC2, WSB1, WTAP, XAF1, XBP1, XRCC5, XRCC6, YBX1, YBX3, YME1L1, YPEL3, YPEL5, YWHAB, YWHAE, YWHAZ, ZFP36, ZFP36L2, ZNF106, ZNF331, ZNF83
